Paper: PMC10177843
Source: Rummagene, which extracts columns of genes from supplementary tables. Genes are given as human symbols even where the study used another organism, and not in the table's order.

Column: ijms-24-07702.nxml--Human_Gene
Caption: genetic-engineering approaches, including morpholinos (MOs), zinc-finger nuclease (ZFN), TALEN, RNA interference, or CRISPR silencing (**Table 1**)  Genetic zebrafish epilepsy modelMIB1LGI1KCNQ3SCN1ACH2KCNJ10STX1BALDH7A1DEPDC5GABRA1APLPBPCACNA1AGABRG2
Genes (11): ALDH7A1, CACNA1A, DEPDC5, GABRG2, KCNJ10, KCNQ3, LGI1, MIB1, PLPBP, SCN1A, STX1B
